Paper: PMC8432773
Source: Rummagene, which extracts columns of genes from supplementary tables. Genes are given as human symbols even where the study used another organism, and not in the table's order.

Column: pone.0257322.s011.xlsx-S9_Table-Unnamed_5
Caption: or ICT in each genotype of 44 candidate alleles (Fig 2, Tables 3–5 and **S9**)  FXIII inhibitors and anti-FXIII autoantibody levels measured by ELISA and ICT in each genotypes except for MHC class I and II molecules and their associated genes.If variant allelic frequency compared with database was significantly high, the term “High” was described in column 1. If the frequency was significantly low, the term “Low” was described in column 1. The missing value are displayed in a gray box.(XLSX)  Click here for additional data file
Genes (9): CLCA4 F13A1 HYDIN ITPKB P2RX7 PSMA7 SIRPA SPINK5 WBP1

Column: pone.0257322.s006.xlsx-S4_Table-S4_Table_Number_of_codon_mutations_of_genes_associated_with_GO_terms_T_cell_activation_antigen_presentation_or_immune_tolerance_in_each_case
Caption: term, “immune tolerance.” A total of 7,055 variants, including 422 redundant genes, were identified (**S4 Table**)  Number of codon mutations of genes associated with GO terms “T cell activation,” “antigen presentation,” or “immune tolerance” in each case.Total number > 100 was represented by a bold letter.(XLSX)  Click here for additional data file
Genes (421): ABCB9 ACE ACTR1A ACTR1B ADAM8 ADRA1A AGER AIF1 AIRE AP1B1 AP1G1 AP2A2 AP2M1 AP3B1 APBB1IP ARG2 ARHGAP20 ATG5 ATP7A BAD BCAR1 BCL10 BCL2 BCL3 BCL6 BLK BMP4 BTLA BTN1A1 BTN2A1 BTN2A2 BTN3A1 BTN3A2 BTN3A3 BTNL2 BTNL3 BTNL8 BTNL9 BTRC CACNA1F CACNB3 CANX CAPN3 CASP8 CBFB CCDC88B CCND3 CCR2 CCR9 CCT8 CD151 CD1A CD1C CD1E CD2 CD200 CD207 CD209 CD226 CD27 CD276 CD300A CD36 CD3G CD4 CD44 CD46 CD5 CD6 CD68 CD74 CD83 CD86 CD8B CDH26 CDK6 CENPE CHD7 CHUK CLC CLEC4A CLEC4D CLEC4M CLPTM1 CORO1A CR1 CRK CRKL CRTAM CTLA4 CTNNB1 CTSC CTSD CTSE CTSF CTSH CTSS CYBA CYLD CYP26B1 DCTN1 DCTN2 DCTN4 DDOST DENND1B DGKZ DLG1 DLG5 DLL4 DNAJA3 DNM2 DOCK2 DOCK8 DUSP22 DUSP3 DYNC1I1 DYNC1I2 DYNC1LI2 DYNLT1 DYSF EBI3 EFNB3 EGR1 EIF2AK4 EIF2B5 ELF1 ERAP1 ERAP2 ERBB2 ERMAP EXO1 EZR F2RL1 FANCA FANCD2 FASLG FGL1 FGL2 FOXJ1 FOXN1 FOXP1 FUT7 FZD7 GBP1 GLI2 GLI3 GNRH1 GPAM GPNMB GSN HAVCR2 HHLA2 HLA-A HLA-B HLA-C HLA-DMA HLA-DMB HLA-DOA HLA-DOB HLA-DPA1 HLA-DPB1 HLA-DQA1 HLA-DQA2 HLA-DQB1 HLA-DQB2 HLA-DRA HLA-DRB1 HLA-DRB5 HLA-E HLA-F HLA-G HLX HSH2D HSPH1 ICAM1 ICOSLG IDO1 IFI30 IFNA10 IFNA14 IFNA17 IFNA21 IFNA4 IFNA8 IFNB1 IFNE IFNK IFNW1 IGFBP2 IHH IKBKB IL12A IL12RB1 IL18R1 IL1A IL23R IL27 IL27RA IL2RA IL31RA IL33R IL36B IL36R IL4 IL4R IL6 IL6ST IL7 IL7R INPP5D INS IRAK3 ITGA4 ITGAL ITGAV ITGB5 ITK ITPKB JAG2 KIF11 KIF15 KIF18A KIF26A KIF2B KIF2C KIF3A KIF3C KIF4A KIF4B KIT KLC1 KLC2 LAG3 LAT LAX1 LCK LCP1 LCP2 LEF1 LEPR LFNG LGALS3 LGALS9 LGMN LIG4 LILRB1 LILRB2 LILRB4 LIME1 LMBR1L LNPEP LOXL3 LRRC32 LY9 LYL1 MAD1L1 MALT1 MAP3K8 MDK METTL3 MFSD6 MICA MICB MOG MR1 MTOR MYB MYH9 MYO1G NBN NCAPH2 NCF1 NCF2 NCF4 NCKAP1L NEDD4 NFATC2 NFKBID NFKBIZ NKX2-3 NLRC3 NLRP3 NOD1 NOD2 OSBPL1A P2RX7 PATZ1 PAWR PAX1 PBK PDCD1 PDCD1LG2 PDE4B PDE5A PHLPP1 PIK3CD PIK3CG PIK3R1 PIK3R2 PLA2G2D PLA2G2F PLA2G4A PLCG1 PNP PRAM1 PRDM1 PREX1 PRF1 PRKAR1A PRKCQ PRKD2 PRKDC PRNP PSMA7 PSMB1 PSMB11 PSMB3 PSMB4 PSMB6 PSMB7 PSMB8 PSMB9 PSMD12 PSMD13 PSMD5 PSMD9 PSME1 PSME2 PSME4 PSMF1 PTPN22 PTPRC PTPRJ PVRIG RAB35 RAG1 RASAL3 RC3H2 RELB RFTN1 RHOH RILP RIPK2 RIPK3 RNF31 RUNX2 RUNX3 S100A7 SART1 SCRIB SEC13 SEC23A SEC24A SEC31A SEMA4A SFTPD SH3RF1 SIRPA SIRPB1 SIRPG SIT1 SKAP1 SLC11A1 SLC46A2 SP3 SPINK5 SPN SPTA1 SPTBN2 SRF STARD7 STAT5B STAT6 STK11 TAB2 TAGAP TAP1 TAP2 TAPBP TAPBPL TARM1 TBX21 TCF7 TCIRG1 TCL1A TCL1B TFRC TGFBR2 THBS1 THEMIS TIAM1 TIAM2 TLR4 TMIGD2 TNFAIP3 TNFRSF14 TNFRSF18 TNFRSF1B TNFSF14 TP53 TRAT1 TREM2 TREML2 TREX1 TSC1 TXK UBASH3A VNN1 WNK1 XBP1 XRCC5 ZAP70 ZBTB16 ZC3H12A ZEB1 ZFP36L1 ZFP36L2 ZFPM1 ZNF683 ZP3 ZP4

Column: pone.0257322.s009.xlsx-S7_Table-Unnamed_4
Caption: including their ORs and compared them with the allelic frequencies registered in the databases (**S7 Table**)  Damaging mutations of genes associated with GO terms “T cell activation,” “antigen presentation,” or “immune tolerance” in autoimmune FXIII deficiency cases.When the OR of autoimmune FXIII deficiency against each (East) Asia database was > 1.5 or < 0.67, the OR was represented in bold letters. When the P-value was < 1.00E-8, the value was represented as "<1.00E-8" with a bold letter. Following 3 cases, chromosome number (Chr), position (Pos), reference nucleotide sequence (Ref), variant nucleotide sequence (Var), and gene ID (Gene ID) were represented in bold letters when the codon mutation type was single AA change. 1) In the case of the OR of autoimmune FXIII deficiency to each database was > 1.5 or < 0.67 when there was no defect in all databases. 2) In the case of the OR of autoimmune FXIII deficiency to the non-defective database was > 1.5 or < 0.67 when there were some defects. 3) In the case of all databases were missing.(XLSX)  Click here for additional data file
Genes (9): BLK CD5 DOCK8 HLA-C HLA-F ITPKB MICA P2RX7 PSMA7

Column: pone.0257322.s007.xlsx-S5_Table-Unnamed_4
Caption: 11 genes, including their ORs compared with the allelic frequencies registered in the databases (**S5 Table**)  Variants of genes associated with GO terms “T cell activation,” “antigen presentation,” or “immune tolerance” in autoimmune FXIII deficiency cases.When the OR of autoimmune FXIII deficiency against each (East) Asia database was > 1.5 or < 0.67, the OR was represented in bold letters. When the P-value was < 1.00E-8, the value was represented as "<1.00E-8" with a bold letter. Following three cases, chromosome number (Chr), position (Pos), reference nucleotide sequence (Ref), variant nucleotide sequence (Var), and gene ID (Gene ID) were represented in bold letters when the codon mutation type was single AA change. 1) In the case of the OR of autoimmune FXIII deficiency to each database was > 1.5 or < 0.67 when there was no defect in all databases. 2) In the case of the OR of autoimmune FXIII deficiency to the non-defective database was > 1.5 or < 0.67 when there were some defects. 3) In the case of all databases were missing. Polymorphisms that do not have a second (Var2) or third variant (Var3) in autoimmune FXIII deficiency are displayed in a gray box.(XLSX)  Click here for additional data file
Genes (11): BTNL2 HLA-A HLA-B HLA-C HLA-DPA1 HLA-DPB1 HLA-DQB1 MICA PSMD13 SIRPA SPINK5

Column: pone.0257322.s005.xlsx-S3_Table-Unnamed_4
Caption: identified 2, 6, and 28 CTLA4, HLA-DRB1, and HLA-DQB1 variants, respectively (Tables 2 and **S3**)  Variants in F13A1, F13B, CTLA4, HLA-DRB1, and HLA-DQB1 in autoimmune FXIII deficiency cases and its allelic frequency compared with that registered in five databases concerning total and (East) Asia.When the OR of autoimmune FXIII deficiency against each (East) Asia database was > 1.5 or < 0.67, the OR was represented in bold letters. When the P-value was < 1.00E-8, the value was represented as "<1.00E-8" with a bold letter. Following three cases, chromosome number (Chr), position (Pos), reference nucleotide sequence (Ref), variant nucleotide sequence (Var), and gene ID (Gene ID) were represented in bold letters when the codon mutation type was single AA change. 1) In the case of the OR of autoimmune FXIII deficiency in each database was > 1.5 or < 0.67 no defect was present in all databases. 2) In the case of the OR of autoimmune FXIII deficiency to the non-defective database was all > 1.5 or < 0.67 when there were some defects. 3) In the case of all databases were missing.(XLSX)  Click here for additional data file
Genes (5): CTLA4 F13A1 F13B HLA-DQB1 HLA-DRB1

Column: pone.0257322.s008.xlsx-S6_Table-S6_Table_Number_of_variant_genes_that_thought_to_cause_a_damage_in_variants_of_S4_Table
Caption: nucleotides. We identified a total of 1,029 variants, including those in 191 redundant genes (**S6 Table**)  Number of variant genes that thought to cause a damage in variants of S4 Table.Total number of 20 or greater was represented by a bold letter.(XLSX)  Click here for additional data file
Genes (190): ABCB9 ACE ACTR1A ADAM8 ADRA1A AIF1 AP1B1 AP2A2 AP3B1 ARG2 ARHGAP20 ATP7A BAD BCL10 BCL3 BLK BMP4 BTN1A1 BTN2A2 BTN3A1 BTN3A3 BTNL2 BTNL3 BTRC CACNA1F CCDC88B CCT8 CD207 CD209 CD36 CD3G CD4 CD44 CD5 CD6 CDH26 CDK6 CLPTM1 CORO1A CR1 CTLA4 CTSC CTSD CTSF CTSH CYP26B1 DCTN1 DCTN4 DGKZ DLL4 DNM2 DOCK2 DOCK8 DUSP22 DYNC1I2 DYNLT1 DYSF ERAP1 ERAP2 ERBB2 ERMAP EXO1 FOXN1 FOXP1 FUT7 GBP1 GPAM GPNMB GSN HAVCR2 HHLA2 HLA-C HLA-DMB HLA-DOA HLA-DOB HLA-DPB1 HLA-DQA1 HLA-DQA2 HLA-DQB1 HLA-DRB1 HLA-DRB5 HLA-E HLA-F HLA-G HLX HSH2D HSPH1 IFNA10 IFNA21 IFNA8 IL12RB1 IL18R1 IL27 IL31RA IL36B IL7 IL7R ITK ITPKB KIF26A KIF2B KIF2C KIF3A KIF4B LAT LAX1 LGALS3 LIG4 LILRB2 LILRB4 LIME1 LMBR1L LNPEP LOXL3 LYL1 MAD1L1 MDK METTL3 MFSD6 MICA MICB MYB MYH9 NBN NCF2 NCF4 NEDD4 NFATC2 NFKBIZ NLRP3 NOD1 NOD2 P2RX7 PATZ1 PDCD1 PDCD1LG2 PDE4B PHLPP1 PIK3CG PRAM1 PRF1 PRKDC PRNP PSMA7 PSMB11 PSMB3 PSMB4 PSMB9 PSMD5 PSME1 RAG1 RASAL3 RFTN1 RHOH RILP RIPK3 RNF31 RUNX3 SCRIB SEC24A SEC31A SEMA4A SIRPA SIRPB1 SPTA1 SPTBN2 SRF STAT6 TAB2 TAP2 TARM1 TCF7 TCIRG1 TGFBR2 THBS1 TIAM1 TIAM2 TLR4 TNFRSF14 TNFRSF18 TRAT1 TREM2 TREX1 TSC1 VNN1 WNK1 XBP1 ZAP70 ZFPM1 ZNF683

Column: pone.0257322.s010.xlsx-S8_Table-Unnamed_5
Caption: met the criteria, while 440 variants were not registered in the allelic frequency database (**S8 Table**)  The list of the codon mutations that probably cause damage with variant allelic frequency < 0.01 in 20 autoimmune FXIII deficiency cases.When the allelic frequency of the database was < 1.00E-2, the frequency was represented in bold letters. When the OR of autoimmune FXIII deficiency against each (East) Asia database was > 1.5 or < 0.67, the OR was represented in bold letters. When the P-value was < 1.00E-8, the value was represented as "<1.00E-8" with a bold letter. When the case numbers whose genotypes were “Homozygous” or “Heterozygous” were ≥ 10, chromosome number (Chr), position (Pos), reference nucleotide sequence (Ref), and variant nucleotide sequence (Var) were represented in bold letters.(XLSX)  Click here for additional data file
Genes (417): AADACL3 AASDH ABCC1 ABCC3 ABL2 ACAA1 ACP7 ADAMTS14 ADAMTS15 ADAMTS3 ADH6 ADNP AEBP1 AGER AK9 AKAP12 AKAP3 AKIRIN2 AKT1S1 ALPK3 ANKRD30A ANKRD35 ANO1 ARAF ARHGEF11 ARID1A ASPN ATG9B ATP10A ATP23 AVL9 BAG6 BBS10 BCL2L13 BCL9L BLTP1 BRF1 BTBD19 C19orf33 C4orf51 CA9 CACFD1 CACNA1C CANX CASP8AP2 CAST CBFB CBX2 CCDC175 CCDC178 CCDC181 CD22 CD74 CDC42BPA CENPU CEP68 CFH CGREF1 CHD2 CHKB CIMIP5 CLCA4 CMYA5 COL16A1 CPLANE1 CPVL CSMD2 CTBP2 CTIF CTXN1 CYP2D6 DAZAP1 DCAF13 DCHS2 DCTN2 DENND4B DGKQ DGUOK DLAT DLX6 DMAC2 DNAH14 DNLZ DOCK8 DST DTX4 DUOXA2 DUSP3 ECT2L EEA1 ELAVL4 EML6 ENG EPHA2 ERBB3 ESD EXOC8 FAM120B FAM177A1 FAM181A FAM47C FBRS FBXO7 FBXW9 FCRL2 FLT4 FNIP1 FOS FOXJ1 FREM2 FRG2C FSCB FSIP2 FTHL17 FZD7 GAK GATA1 GBP3 GCNT7 GIGYF2 GIMAP7 GJA4 GJB6 GJD4 GLRX2 GOLGA2 GOLGA4 GPRIN1 GPRIN2 GPX1 GRIK4 GRIN2C GRINA GRK7 GRM6 GUCY1A1 GUSB HBD HEATR5A HEY2 HIC1 HIF3A HIPK4 HLA-A HLA-B HMX3 HNF1A HNF4G HPSE2 HSPB6 HYDIN ICE1 IFNL2 IGSF9 IL17RA IL3RA IL5RA INO80 INPP5E INSM2 INTS1 IRS1 ITGAD ITGBL1 ITM2C IVD KANSL1L KATNIP KCNH2 KCNN1 KHNYN KHSRP KIAA2013 KIF19 KIF1A KIF21B KIF26B KIF27 KIF9 KIR2DS4 KLHL14 KLRC1 KRT19 KRTAP10-5 KRTAP10-7 KRTAP5-3 KRTAP5-4 KRTAP5-5 KRTAP5-6 LARP4B LAT LFNG LMTK1 LNP1 LRCH4 LRIG2 LRP1 MAGEC2 MAGEE1 MAP3K2 MAP4 MAP7D1 MASTL MATN2 MCIDAS MDC1 MDGA1 MDGA2 MDK METTL9 MLXIPL MMP17 MROH8 MRPL43 MSH6 MTMR9 MTX1 MUC5B MUC6 MUCL3 MYCBPAP MYLK MYO7B NBEAL2 NBPF1 NBPF9 NCAPH2 NCOA3 NEFM NEU4 NKAPL NMS NOL6 NPRL3 NSD2 NSUN7 NUBP2 NUCLEOLIN NUDCD1 NUMBL NUP98 NUTM2F NYAP1 ODAD3 ONECUT3 OR1L3 OR2G2 OR2M4 OR4D9 OR52E4 OR5A1 OR5B12 OR5M10 OR6C68 OR9K2 OVGP1 PAOX PCDH10 PCDH11X PCLO PEX14 PKHD1L1 PKLR PLCZ1 PLD1 PLEKHG2 PLEKHG4B PLK4 PLPP7 POFUT1 POMZP3 POPDC2 POTED POU2F2 PPM1H PPP1R10 PPP6R2 PROS1 PSD3 PSG3 PSMA7 PTF1A PTPN3 PTX4 PWWP2B RAB6C RABGAP1 RALGPS1 RBBP6 RBM23 REPIN1 RFX1 RIN2 RIOX1 RNASE3 RPL29 RPTN RUSC1 RXYLT1 RYR1 SACS SAMD9L SCARF1 SDR39U1 SEC24A SERPINB9 SETMAR SH2D3C SH3GLB2 SHISA8 SIK1 SIRPA SLC14A1 SLC15A5 SLC17A7 SLC25A24 SLC41A3 SLC4A3 SLC7A1 SNAPC3 SNRPC SNX27 SON SOX8 SPAG4 SPMIP2 SPPL2B SPRR3 SPRY2 SRCAP SSC5D STAB1 STAU2 STIP1 STK24 STRN4 SUN5 SYNE1 SYNM TAF5L TAF6 TAS2R41 TCF3 TCHH TF TGOLN2 TIMP3 TJP2 TMEM121B TMEM184A TMPRSS11A TNFRSF10C TNFRSF25 TNFRSF8 TNFSF10 TNRC6B TNS1 TNXB TOM1L2 TPST2 TRIM51 TRIOBP TRNT1 TRPM5 TRPV4 TSC2 TSPAN10 TTC3 TTC39B UBN1 UGT1A4 UMODL1 UNC13A UNKL USF3 USP17L2 VCF2 VENTX VN1R5 VSTM2A VTN WARS1 WBP1 WDFY4 WDR18 WDR90 WRAP53 XIRP2 XXYLT1 ZAN ZBTB10 ZCCHC18 ZCWPW2 ZDHHC3 ZDHHC8 ZFHX3 ZFPM1 ZNF107 ZNF117 ZNF14 ZNF154 ZNF19 ZNF469 ZNF502 ZNF518B ZNF519 ZNF541 ZNF576 ZNF587 ZNF717 ZNF732 ZNF737 ZNF780A ZNF793 ZNF813 ZNF846 ZNF850
